Paper: PMC10635601
Source: Rummagene, which extracts columns of genes from supplementary tables. Genes are given as human symbols even where the study used another organism, and not in the table's order.

Column: hc9-7-e0274-s001.docx-2-Gene
Genes (40): RPL19, TLR3, MAVS, TLR4, B2M, RIGI, IFNAR1, IL4R, C3, HSPA5, MCU, NFKBIE, MAP3K7, CD14, CXCL8, TNFAIP3, IL1RN, IL10, NFKBIA, NFKBIZ, IFNGR1, IFNA1, EIF2AK2, CXCL2, STAT2, UNC93B1, CASP3, IRAK4, IFNL1, IRF3, CD4, IL16, MYD88, IRAK1, MAPK1, IL18, TLR7, GAPDH, CCL4, TGFBR1
